Paper: PMC5022190
Gene lists read by software from the paper's tables and supplementary files (Rummagene). Names were converted to human gene symbols, whatever the organism studied; row order is not kept.

Column: 13287_2016_384_MOESM1_ESM.xlsx-Sheet1-Symbol
Genes (7): COL1A1 COL2A1 GAPDH RUNX2 SERPINF1 SOX9 THBS4

Column: 13287_2016_Article_384.nxml--Unnamed_0
Caption: in the tendon constructs derived from old MSCs than from young MSCs (14 ± 2.**5**)  Number of neopeptides identified in each condition for a range of collagens and glycoproteinsProteinCOL1A2COL2A1COL5A1COL6A1COL6A2COL6A3COL8A1COL12A1Thrombospondin 1TenascinTotal
Genes (8): COL12A1 COL1A2 COL2A1 COL5A1 COL6A1 COL6A2 COL6A3 COL8A1

Column: 13287_2016_384_MOESM5_ESM.xlsx-Matrisomal_Proteins_ID-Gene_Symbol
Genes (120): A2M ACAN ADAMTSL4 AEBP1 ANGPTL4 ANXA1 ANXA11 ANXA2 ANXA4 ANXA5 ANXA6 ANXA7 BGN CCN2 CCN5 CD109 CLEC3B COL11A1 COL12A1 COL15A1 COL18A1 COL1A1 COL1A2 COL2A1 COL3A1 COL4A1 COL4A2 COL5A1 COL5A2 COL6A1 COL6A2 COL6A3 COMP CRELD1 CRLF1 CSPG4 CSTB CTHRC1 CTSB CTSD CTSK CTSZ DCN EDIL3 EFEMP1 EMILIN1 F2 FBLN1 FBLN2 FBLN5 FBN1 FBN2 FGA FGB FGG FGL1 FN1 GAS6 GDF15 GREM1 HPX HRNR HSPG2 HTRA1 IGF2 IGFBP2 IGFBP3 IGFBP7 ITIH2 LAMB1 LAMB2 LAMC1 LGALS1 LGALS3 LMAN1 LOX LOXL1 LOXL2 LTBP1 LTBP2 LUM MFAP2 MFGE8 MGP MMP14 MMP2 MXRA5 NID2 P3H1 P3H3 P4HA1 P4HA2 PLG PLOD1 PLOD2 PLOD3 POSTN PRELP S100A10 S100A11 S100A4 S100A6 SERPINA7 SERPINB6 SERPINE1 SERPINE2 SERPINF1 SERPINH1 SPARC SRPX TGFBI TGM2 THBS1 THBS2 TIMP1 TIMP3 TNC VCAN VTN WNT16

Column: 13287_2016_384_MOESM5_ESM.xlsx-Matrisomal_Proteins_ID-Unnamed_8; 13287_2016_384_MOESM5_ESM.xlsx-Matrisomal_ID_shared-All
Genes (27): ANXA1 ANXA5 BGN COL11A1 COL12A1 COL1A1 COL4A2 COL6A1 COL6A2 COMP CTSD DCN EDIL3 EMILIN1 HSPG2 HTRA1 IGFBP7 LOXL2 MXRA5 POSTN S100A11 S100A6 SERPINE2 SERPINH1 TGFBI THBS1 TIMP1

Column: 13287_2016_384_MOESM5_ESM.xlsx-Matrisomal_Proteins_ID-Unnamed_9; 13287_2016_384_MOESM5_ESM.xlsx-Matrisomal_ID_shared-chondrogenic_and_osteogenic
Genes (38): A2M ACAN ANXA2 ANXA4 ANXA7 CCN2 CLEC3B COL3A1 COL5A2 CTHRC1 CTSB CTSZ EFEMP1 F2 FBLN5 FBN1 GAS6 HRNR IGFBP3 ITIH2 LAMC1 LGALS1 LMAN1 LOX LTBP2 MFAP2 MFGE8 P3H1 P3H3 P4HA1 P4HA2 PLOD1 PLOD3 PRELP SERPINF1 THBS2 VCAN VTN

Column: 13287_2016_384_MOESM5_ESM.xlsx-Matrisomal_Proteins_ID-Unnamed_10; 13287_2016_384_MOESM5_ESM.xlsx-Matrisomal_ID_shared-chondrogenic_and_tenogenic
Genes (10): ANXA6 COL4A1 COL6A3 FGB GREM1 MMP14 MMP2 SERPINE1 SPARC TIMP3

Column: 13287_2016_384_MOESM5_ESM.xlsx-Matrisomal_Proteins_ID-Unnamed_11; 13287_2016_384_MOESM5_ESM.xlsx-Matrisomal_ID_shared-osteogenic_and_tenogenic
Genes (6): CCN5 CD109 FBLN1 NID2 SERPINB6 TNC

Column: 13287_2016_384_MOESM5_ESM.xlsx-Matrisomal_proteins_DE-Gene_Symbol
Genes (30): A2M ANXA1 ANXA5 ANXA6 BGN CCN2 COL4A2 EMILIN1 F2 FBN1 FGB GAS6 IGFBP7 LAMC1 LUM MFGE8 MMP14 MMP2 MXRA5 PLG S100A11 S100A6 SERPINB6 SERPINE1 SERPINH1 TGFBI THBS1 TIMP1 TIMP3 TNC

Column: 13287_2016_384_MOESM8_ESM.xlsx-chondrogenic-Upstream_Regulator
Genes (23): ACOX1 AGT CCN2 ERG F2 HIF1A IKZF1 IL1A INSIG1 KLF2 MYCN NEDD9 PGR SCAP SMAD2 SMAD3 SMAD4 SP1 SREBF1 SYVN1 TGFB1 TGFB2 TGFB3
